Paper: PMC11907455
Source: Rummagene, which extracts columns of genes from supplementary tables. Genes are given as human symbols even where the study used another organism, and not in the table's order.

Column: mmc7.xlsx-Sheet1-genes
Genes (14): CCNE2, CDK6, CDK1, CCNB2, CCNE1, PCNA, CDC20, CCND1, HMGN2, CCNC, CDK2, CDK4, CCNB1, GAPDH

Column: mmc8.xlsx-KEGG_GO_enrich-shHMGN2_2_VS_Scramble_RNA-seq_data
Genes (8): PKMYT1, BUB1, PLK1, CCNB1, FZR1, CCNB2, CDC20, ESPL1

Column: mmc8.xlsx-KEGG_GO_enrich-Unnamed_2
Genes (24): UBE2S, KIFC1, KIF18B, KIF4A, SPAG5, CDC20, PSRC1, CDCA2, AURKA, PKMYT1, KIF22, BUB1, INCENP, CDCA8, TUBG1, KIF2C, ZWINT, TACC3, KIF11, CCNB1, ESPL1, PLK1, AURKB, NCAPH

Column: mmc8.xlsx-KEGG_GO_enrich-Unnamed_3; mmc8.xlsx-KEGG_GO_enrich-Unnamed_4
Genes (27): CDCA2, AURKA, CCNB1, CDC20, TACC3, NCAPH, KIFC1, PLK1, ZWINT, INCENP, RAD54L, SPAG5, KIF22, CDCA8, KIF11, UBE2S, CCNB2, TUBG1, BUB1, PSRC1, KIF2C, KIF4A, PKMYT1, KIF18B, FZR1, AURKB, ESPL1

Column: mmc8.xlsx-KEGG_GO_enrich-Unnamed_5
Genes (16): PLK1, TACC3, CDCA8, PSRC1, CDC20, AURKA, SPAG5, CCNB2, TUBG1, KIF11, ESPL1, CCNB1, INCENP, AURKB, KIF4A, KIFC1

Column: mmc8.xlsx-KEGG_GO_enrich-Unnamed_6
Genes (23): KIF22, KIF20A, TUBG1, AURKB, PSRC1, SPAG5, ESPL1, TACC3, CCNB1, TUBB6, CDCA8, KIF2C, AURKA, SACK1D, KIFC1, TUBB4B, KIF11, INCENP, DYNLT3, KIF4A, PLK1, KIF18B, CDC20

Column: mmc8.xlsx-KEGG_GO_enrich-TCGA_CGGA_enriched
Genes (60): TP53, E2F5, E2F2, CDKN2C, ANAPC7, CDK2, ORC6, CDC45, ORC5, ANAPC5, MAD2L2, CCNB2, CHEK1, CDC6, MCM3, ANAPC11, MCM5, CDC20, MCM6, MAD2L1, DBF4, STAG2, YWHAQ, MCM4, WEE2, CCNE2, SMAD4, RAD21, CDK4, SKP2, CCNB1, SMAD3, YWHAE, BUB3, CDC7, PCNA, MCM7, WEE1, PKMYT1, E2F1, ORC1, CCNE1, RBL1, CDC23, HDAC1, CCNA2, PTTG1, TTK, CDC25C, CDK1, CDKN1B, ESPL1, CHEK2, HDAC2, CDC25A, BUB1, BUB1B, PLK1, GADD45G, MCM2

Column: mmc8.xlsx-KEGG_GO_enrich-Unnamed_8
Genes (75): TIPIN, BUB1B, XRCC3, BABAM1, CDK2, TTK, CDT1, RINT1, CDK1, TIPRL, CDC20, TP53, DYNC1LI1, ORC1, EIF2AK4, MAD2L2, PLK1, TIMELESS, DNA2, NDC80, ZNF207, MAD2L1BP, CHEK1, UIMC1, BUB1, CDC6, BRCA1, WEE2, E2F8, CASP2, EME1, RHNO1, RAD1, RNASEH2B, ZWILCH, MSH2, TOPBP1, AURKB, TICRR, PROX1, GTSE1, DTL, BUB3, KNTC1, CDC45, WDR76, E2F1, HINFP, TRIP13, SETMAR, NABP1, RFWD3, RPA2, PML, WEE1, PCID2, NAE1, FANCD2, ATRIP, USP28, CLSPN, MAD2L1, CRY1, ZWINT, E2F7, SPDL1, BRIP1, MUC1, RAD9B, CHEK2, CENPF, CDKN1B, CLOCK, INTS7, CCNB1
